Paper: PMC8551789
Source: Rummagene, which extracts columns of genes from supplementary tables. Genes are given as human symbols even where the study used another organism, and not in the table's order.

Column: main.nxml--Target
Caption: **Table 3**  Various microRNAs that can affect chemotherapy response in gastric cancerRhoAHER2Bcl-2TGFBR2MAPK signalingPIK3AP1NK2, FAK, MMP2, MMP12, CD44, SNAIL1catenin-δ (CTNND1)ZEB1/ZEB2AURKBDAPK2, E2FATG5VEGFR, MMP9, RhoEEZH2PTEN, TIMP3NRAS, E2F2RhoEPHLPP2SOX9metsurvivinERBB2SUZ12mTOR, ERBB2NFKBIBARCCYLDFUBP1PTEN/PI3K/Akt pathwayFBXW7P-gpPTEN pathwayPDK1 (pyruvate dehydrogenase kinase 1)
Genes (16): ATG5, NFKBIB, SOX9, ARC, TGFBR2, ERBB2, PHLPP2, EZH2, SUZ12, FUBP1, FBXW7, CYLD, RND3, AURKB, PIK3AP1, BCL2
